Gene lists read by software from the paper's tables and supplementary files (Rummagene). Names were converted to human gene symbols, whatever the organism studied; row order is not kept.

Genes (13): CD24 CD34 CD44 DPPA3 KIT LGR5 MYC NANOG POU5F1 PROM1 PTTG1 ROR1 SOX2
Column: nihms-1614089.nxml--Marker
Caption: Some of the commonly identified cancer stem cells in ovarian cancer are listed in **Table 1**  Commonly identified cancer stem cells in ovarian cancerCD24CD34CD44CD105CD117CD133EpCamROR1ALDHSOX2OCT4NANOGMYCABCG1, ABCG2PTTG1LGR5DDX4/VASAIFITM3/FRAGILISSSEA4STELLA

Paper: PMC7413600
